Paper: PMC6236804
Gene lists read by software from the paper's tables and supplementary files (Rummagene). Names were converted to human gene symbols, whatever the organism studied; row order is not kept.

Column: sph006182706sd4.xls-s4-Gene_Symbol
Genes (1232): AAGAB ABCA2 ABCB10 ABCC10 ABCC6 ABCD1 ACACA ACAP2 ACP2 ACSL4 ACTB ACTC1 ACTN2 ACTR8 ACVR1C ACVR2A ADAM8 ADAMTS1 ADAMTS2 ADAMTSL4 ADAP1 ADAT1 ADCY7 ADGRG1 ADORA3 ADRA1B AFF2 AGAP4 AGTRAP AHCY AHCYL1 AHNAK2 AIG1 AKAP11 AKAP13 AKT1 AKTIP ALDH6A1 ALG10 ALG6 ALPK2 ALYREF AMHR2 AMMECR1 AMN AMOTL1 ANAPC2 ANGEL1 ANGPTL3 ANKFY1 ANKK1 ANKRD7 ANKS6 ANLN ANPEP ANTKMT ANXA1 AP1M1 AP1S2 AP2M1 APBA3 APBB1IP APC2 API5 APOA1 APOA5 APP AQP4 AQR ARAF ARCN1 ARID4B ARMCX5 ARTN ASAH1 ASPA ATCAY ATF1 ATF2 ATF4 ATG13 ATP1A2 ATP1A3 ATP2C1 ATP5F1A ATP5F1B ATP5F1C ATP5ME ATP5MK ATP5PB ATP6AP1 ATP6AP2 ATP6V0A1 ATP6V0B ATP6V0C ATP6V0D1 ATP6V0E2 ATP6V1A ATP6V1B2 ATP6V1G1 AXIN1 B2M B3GALT2 B3GNT7 B4GALT2 BACE1 BACH2 BAIAP2 BAIAP3 BARHL2 BCL3 BGN BHLHE40 BICC1 BMPR1B BPIFA2 BRPF1 BRWD3 BUB1B BUB3 BUD31 C11orf68 C1QTNF9B C1orf159 C22orf15 C2orf42 C2orf69 C4B C6orf62 C9orf85 CA13 CACNA1A CACNB4 CACNG4 CACTIN CAD CADM2 CALCOCO2 CALM2 CAMK2B CAMK2G CANT1 CAPN15 CAPN6 CARD16 CBLL1 CBX2 CCAR1 CCDC117 CCDC120 CCDC149 CCDC190 CCDC51 CCDC7 CCDC74A CCDC74B CCDC78 CCL13 CCL3 CCNB3 CCNL1 CCS CCT6A CD47 CD48 CD58 CD81 CDC42BPA CDC42BPB CDK1 CDK10 CDK14 CDK18 CDK20 CDK4 CDK5RAP2 CDKL5 CDKN1B CDY1 CEACAM5 CEACAM7 CEL CERS4 CFAP47 CFAP74 CFLAR CHAC1 CHAF1A CHCHD5 CHEK1 CHMP2B CHRM1 CHST5 CHSY1 CHUK CIMIP2A CISH CIT CKS1B CLEC2B CLIC4 CLINT1 CLK1 CLK3 CLN5 CLOCK CLSTN3 CLU CLUH CNGB1 CNNM1 CNOT10 CNOT3 CNOT9 CNRIP1 CNTN2 CNTN5 COBL COBLL1 COL1A1 COL2A1 COPA COPB1 COPB2 COPE COPG1 COPS6 COPZ1 COPZ2 COQ8A COX6A1 COX6A2 CPLX1 CPN2 CRADD CRAMP1 CREB1 CRHR1 CRNKL1 CRY2 CRYAA CSE1L CSF2 CSMD3 CSNK1A1 CSNK1G2 CTNNB1 CTRB1 CTSG CTSW CUTC CWC22 CXCL9 CXCR6 CYB5R4 CYLC1 CYLD CYP17A1 CYP2J2 CYP2U1 CYP4V2 CYTH2 DAAM1 DAP3 DAPK2 DAPK3 DBT DCAKD DCLK1 DCLK2 DCLRE1A DCLRE1B DCP2 DDAH1 DDIAS DDX46 DERL3 DHCR7 DHRS2 DHX40 DHX8 DIO1 DLG2 DLG5 DLX2 DMAP1 DMD DNAJA1 DNAJC5B DOCK5 DORIP1 DPF2 DPH6 DSC3 DSP DTX2 DTX3 DUSP29 DUSP3 DUSP5 DYNC1I1 DYNC2I2 DYNLT2B DYRK1B E2F1 EEF1A1 EEF1E1 EFCAB8 EFTUD2 EIF1AX EIF2AK2 EIF2AK3 EIF2AK4 EIF2S1 EIF2S2 EIF3A EIF3B EIF3C EIF3D EIF3E EIF3F EIF3G EIF3H EIF3L EIF4A2 EIF4A3 EIF4G2 EIF5 ELK1 ENG ENGASE ENTPD8 EP300 EPHA4 EPHA7 EPHB2 EPHB4 EPHB6 EPRS1 EPS8L3 ERCC4 ERLIN2 ERN2 ESAM ETHE1 EVC2 EVL F13A1 FADS2 FAM135A FAM13B FAM174A FAM53C FANCI FASN FAU FBXO22 FBXO44 FBXW10 FBXW2 FCGR2A FCHO2 FERMT3 FGF19 FGFR1 FGFR2 FGFR4 FHOD1 FHOD3 FKBP1A FKBP5 FKBP8 FKBP9 FLNC FLT3 FLT4 FMO3 FN3KRP FNTB FOLH1 FOXE1 FOXQ1 FPR1 FREM2 FRK FRMD8 FSCN1 FSCN3 FUS FZD6 FZD8 FZR1 G6PC3 G6PD GABBR1 GAK GATD3 GCAT GCLC GCNA GDF10 GDPD5 GFUS GGTLC2 GINS2 GJA3 GJA8 GLB1L2 GLYATL1 GMEB1 GMPS GNRH2 GOLGA3 GOPC GP1BB GPAA1 GPD2 GPKOW GPM6B GPN2 GPR146 GPR162 GPR62 GPX5 GRB2 GRIN2C GRK3 GRK5 GRK6 GSAP GSK3A GSK3B GSR GSTM4 GTF2H3 GTF3A H1-6 H2BC15 H3-4 H3C14 HAND2 HAPSTR1 HECTD1 HECTD3 HEG1 HERC4 HIPK1 HIPK2 HIPK3 HLA-A HLA-G HMGA2 HMGCR HNRNPAB HNRNPU HPGD HPSE HPX HRAS HRK HSF4 HSP90AA1 HSPA5 HSPA8 HSPD1 HTR2A HTR3E HUNK ICAM1 IFIT2 IFIT5 IFITM1 IFITM3 IFNA7 IFNAR2 IFNGR2 IFT122 IFT38 IFT46 IGDCC3 IGFBP6 IGSF1 IK IKBKE IL10 IL15RA IL17D IL17RA IL1A IL24 IL31RA IL33 IL36G IL38 IL5RA IL9R INCA1 ING2 ING3 INMT INPP5K INTS6 IQSEC1 IRAK1 IRAK3 IRF1 IRF2 IRF6 IRF8 ISG15 ISOC2 ITGA11 ITGA2B ITGA3 ITGAE ITLN1 ITPKB IVNS1ABP JAK2 JHY JUN JUNB KANSL1 KATNB1 KBTBD4 KCND3 KCNIP3 KCNJ11 KCNJ12 KCNJ3 KCNK12 KCNK17 KCNMA1 KCTD18 KHSRP KIF11 KIF2C KLF6 KLK9 KNG1 KNL1 KPNB1 KRAS KRTCAP2 KSR2 LAMA5 LARGE1 LARP1 LDAH LFNG LGALS2 LGALS3BP LGALS9 LHX3 LIMK1 LIMS3 LIN37 LIN9 LINGO1 LMF2 LMNA LMTK1 LOC441239 LONP1 LPIN1 LPO LRP11 LRP1B LRPAP1 LRRC17 LRRK1 LSM2 LSR LTK LY6G6C LYPLA2 LYSET LYST LZTR1 LZTS2 MAGEA11 MAN2A2 MAN2B1 MANEAL MAP1LC3C MAP2K2 MAP2K3 MAP2K5 MAP3K11 MAP3K12 MAP3K7CL MAP4K4 MAPK1 MAPK11 MAPK13 MARK2 MAT2A MATN3 MBNL3 MCF2L MDM2 MEAK7 MED14 MED6 MEX3A MFAP1 MIB1 MICAL2 MID1IP1 MINK1 MLKL MLYCD MOCS3 MPG MPZL1 MRM1 MRNIP MRPL12 MRPL22 MRPL48 MSRA MST1R MT-ATP8 MTFR1 MTHFD2 MTOR MTSS1 MUC1 MYBL2 MYC MYO1E MYOCD MYOD1 MYRIP MYT1L N4BP1 NAA10 NADK NAE1 NAGA NAGK NAGPA NAIP NAPA NAT14 NBAS NBN NCK2 NCR3 NDE1 NDUFB1 NDUFB11 NDUFB8 NDUFB9 NDUFV1 NEK6 NEK8 NEK9 NEU1 NF1 NFAT5 NFE2L1 NFIL3 NFKB1 NFKBIA NFKBIE NFXL1 NHERF1 NLE1 NLGN4X NLRP10 NLRP14 NOCT NOD1 NOS3 NOSTRIN NPAS1 NPY1R NR4A1 NRBP1 NT5C NTHL1 NTRK1 NTRK2 NTSR1 NTSR2 NUDCD3 NUDT4 NUMB NUP107 NUP153 NUP205 NUP214 NUP43 NUP58 NUP62 NUP85 NUP88 NUP98 NUTF2 NXF1 NXF3 NXT2 OAS1 OASL OLFM1 ONECUT2 OPN1SW OR10H4 OR4M1 OR51T1 OSBPL1A OSBPL6 OSER1 OSMR OVOL2 OXSR1 P2RY12 P4HA1 PAGE5 PAICS PAK2 PAK3 PALM2AKAP2 PANK4 PAOX PAQR8 PASD1 PBK PCCB PCDH18 PCDHGA1 PCF11 PCGF6 PCID2 PCK2 PCSK5 PCSK7 PCYOX1 PDGFA PDGFRL PDK3 PDLIM3 PELI1 PEPD PGAP1 PGD PHACTR1 PHF2 PHF3 PHYHIP PIEZO1 PIGH PIGT PIK3C2A PIK3C2G PIK3CB PIK3CD PIK3R2 PIK3R3 PIK3R4 PIK3R5 PIN1 PIP PIP4K2B PIP5K1C PKD1 PLA2G2F PLAU PLCD3 PLCH2 PLCXD2 PLD2 PLK3 PLK4 PLP1 PLPPR4 PLXNA2 POLA1 POLD3 POLE POLR1G POLR2D POLR2H POLR2L POLR3B POMK PPAN PPARA PPIF PPP1R12C PPP1R14D PPP1R15A PPP1R3B PRAF2 PRCC PRKACA PRKAG2 PRKCA PRKCD PRKCI PRL PRORP PRPF31 PRPF8 PRPH2 PRPS1 PRRC2A PRRT1 PRRT3 PRSS27 PRSS35 PRSS8 PSAP PSENEN PSMA1 PSMB1 PSMB3 PSMB4 PSMB6 PSMB9 PSMC1 PSMC3 PSMC6 PSMD1 PSMD11 PSMD12 PSMD14 PSMD2 PSMD6 PTBP1 PTGFRN PTMA PTPMT1 PTPN11 PTPRA PTPRM PTPRN PTPRU PTS PVALB PYCR2 RAB10 RAB11B RAB17 RAB1A RAB1B RAB29 RAB30 RAB40B RAB5A RAB6B RABEP1 RACGAP1 RAD54L RANBP9 RAPGEF2 RASGRP2 RAVER1 RBBP6 RBCK1 RBM14 RBM3 RBM34 RBM42 RBM5 RET RETN RFFL RFTN1 RFWD3 RFX7 RGS18 RGS4 RHAG RHBG RING1 RIOK3 RIPK2 RNASE4 RNASEK RNASEL RNF103 RNF150 RNF213 RNH1 RNMT RNPS1 ROCK1 ROGDI ROR2 RPGRIP1 RPL13A RPL15 RPL18A RPL23A RPL27 RPL28 RPL35 RPL5 RPLP2 RPP14 RPP25L RPS10 RPS11 RPS13 RPS14 RPS15A RPS16 RPS17 RPS18 RPS2 RPS20 RPS24 RPS27A RPS28 RPS29 RPS3 RPS3A RPS4X RPS5 RPS6 RPS6KA2 RPS6KA4 RPS6KA5 RPS6KL1 RPS8 RPS9 RPTOR RRAGD RRBP1 RSPH4A RSRC2 RSU1 RTP4 RTRAF RUBCN RUNDC3A RUNX1 RXRG SAE1 SAFB SAMD8 SAMM50 SART1 SAV1 SCD SCFD1 SCN3A SCN8A SCNN1D SCNN1G SCO2 SCPEP1 SCYL3 SDC4 SDE2 SEC61A2 SELENBP1 SELENOI SELPLG SERPINA1 SERPINB2 SF3A1 SF3B1 SF3B2 SF3B3 SF3B6 SFPQ SFTPB SFXN2 SGCA SGK1 SH2D1A SHC1 SHISA5 SHLD2 SHPK SIAH2 SIGLEC5 SIGLEC9 SIGMAR1 SIK3 SIRT3 SLC12A4 SLC17A3 SLC1A3 SLC1A4 SLC22A23 SLC22A6 SLC25A51 SLC2A2 SLC35A1 SLC36A2 SLC41A3 SLC48A1 SLC49A4 SLC52A3 SLC5A1 SLC6A19 SLC7A1 SLITRK6 SLU7 SMAD5 SMAD7 SMARCD2 SMARCD3 SMG1 SMU1 SNRNP70 SNRPA1 SNRPB SNRPD2 SNRPD3 SNRPF SNU13 SNUPN SNW1 SNX6 SNX9 SON SORL1 SOWAHC SPAG17 SPATA2L SPCS2 SPNS3 SPRY1 SPRYD4 SRP54 SRRM2 SRSF2 SSTR5 ST6GALNAC6 ST8SIA1 STAB1 STAC3 STARD5 STK11IP STK24 STK31 STK38 STK39 STUB1 STX10 STX5 STXBP4 SULF2 SULT1C4 SUMO1 SUMO2 SUMO4 SUPT6H SVIL SYCE2 SYK SYNGAP1 SYNJ1 SYT8 TAB1 TAC1 TAF12 TAMM41 TAOK1 TAOK3 TARBP1 TAS2R10 TASL TBC1D1 TBC1D10B TBC1D23 TBCD TBK1 TBL1XR1 TBL3 TBX21 TCAIM TCAP TCEAL1 TCF20 TCF25 TCF3 TCF7L1 TDG TEAD3 TEKT4 TFAP2A TFAP2C TFE3 TGFBR1 TGS1 THRSP TIFA TIMM17B TIMM44 TK2 TLK1 TLR10 TMCO6 TMEM164 TMEM167B TMEM186 TMEM187 TMEM216 TMEM254 TMEM45B TMEM62 TNC TNFRSF10C TNFRSF10D TNFRSF18 TNFRSF6B TNIP3 TNK2 TNPO3 TOP1MT TPD52L3 TPGS1 TPRX1 TPSAB1 TPT1 TRAM1 TRAP1 TRAPPC10 TRDMT1 TRERF1 TRIB2 TRIM14 TRIM17 TRIM21 TRIM22 TRIM25 TRIM26 TRIM27 TRIM28 TRIM60 TRMT44 TRMT61A TROAP TRPV2 TRRAP TSPOAP1 TSSK6 TTI1 TUBB TUBB3 TUFT1 TXK TXNDC11 TXNL4A TXNRD2 UBAC2 UBC UBE2A UBE2E1 UBE2H UBL5 UBQLN4 UBR4 UBXN10 UIMC1 ULBP1 ULBP2 UMPS UNCX UQCRC2 USE1 USP42 USP46 USP6 VAC14 VAPB VCF2 VCP VEGFB VNN2 VPS16 VPS4B VPS54 VTA1 WAC WASF1 WASF3 WDR18 WDR37 WDR6 WDR83 WNT5A WNT9A XAB2 XBP1 XIAP XPNPEP1 XPO1 YEATS4 YKT6 YTHDC1 ZBTB2 ZBTB3 ZBTB45 ZCCHC8 ZFYVE26 ZIC1 ZKSCAN1 ZMAT4 ZMIZ1 ZMYM6 ZNF132 ZNF154 ZNF16 ZNF184 ZNF217 ZNF224 ZNF350 ZNF407 ZNF414 ZNF432 ZNF436 ZNF473 ZNF492 ZNF512 ZNF512B ZNF552 ZNF567 ZNF580 ZNF584 ZNF653 ZNF678 ZNF80 ZNF84 ZNF862 ZRANB1

Column: sph006182706sd2.xls-host-IAV-Gene_Symbol_Host
Genes (750): ABCB6 ABCC1 ABCC2 ABCC3 ABCC4 ABCD3 ABCF3 ABLIM1 ACACA ACACB ACLY ACOT9 ACSL3 ACTB ACTBL2 AGK AHSA1 AIFM1 AIMP2 AKAP1 AKAP10 AKAP8L AKR1B1 ALDH18A1 ALDH1L1 ALDH2 ALDH3A2 ALDH3B1 ALG1 ANKRD18B ANP32A ANP32B ANXA1 ANXA11 ANXA2 ANXA4 ANXA5 ANXA6 ARCN1 ARFGEF1 ARHGEF2 ARL1 ASXL1 ATG9A ATL1 ATM ATP1A1 ATP1A2 ATP1A3 ATP1A4 ATP1B1 ATP2A2 ATP2B1 ATP2B4 ATP4A ATP5F1C ATP5MG ATP5PB ATP6V1G1 ATP6V1H ATXN10 BAG2 BAG3 BAG5 BANP BCAP29 BCR BHLHE40 BLZF1 BMERB1 BPIFB1 BRAT1 BRD1 BRD8 BRSK1 BTAF1 BZW1 C1QA C1QBP C1orf94 C7 CAD CALCOCO1 CALM1 CAND1 CANX CAPN2 CAPRIN1 CASP8 CAVIN1 CAVIN2 CCAR2 CCDC172 CCDC33 CCT4 CCT6A CCT8 CD59 CD74 CD81 CD9 CDC42 CDC42EP4 CDS2 CEP152 CEP70 CERT1 CES1 CFAP95 CFL1 CHAF1A CHCHD3 CHCHD4 CHD6 CHLSN CHMP1B CHMP6 CIAO1 CIAO2B CKAP5 CLIC1 CLNS1A CLPTM1 CLPTM1L CLPX CLU CNP COL7A1 COMMD1 COPA COPB1 COPB2 COPE COPG1 COPG2 COPS5 COQ8B CPSF4 CPT1A CREB3 CRK CRKL CRTAP CRYAB CSE1L CSNK2A1 CSNK2B CTNNA1 CTNND1 CUL4A CYC1 CYP24A1 DAP3 DAZAP2 DBI DBT DCAF6 DCPH1 DCTN1 DDB1 DDOST DDX17 DDX21 DDX39A DDX39B DDX3X DDX3Y DDX5 DDX54 DHCR7 DHX57 DHX9 DLG1 DNAAF5 DNAJB1 DNAJB13 DNAJB4 DNAJB5 DNAJB6 DNAJC11 DNM1 DNM1L DNM2 DOCK5 DOCK8 DPM1 DRC4 DST DSTN DUSP14 DVL2 DVL3 DYNC1H1 DYNLL2 ECPAS EEF1A1 EEF1D EEF1G EFTUD2 EGFR EHD1 EHD2 EHD3 EHD4 EIF2AK2 EIF3L EIF4G1 EIF4G2 ELP4 ENO1 EPRS1 ERLIN1 ERLIN2 ESYT2 ETFA EWSR1 EXOC4 EXOC5 EXOC6 EXOC7 FADS2 FAF2 FAM156A FAM241B FANCG FANCI FAR1 FARSA FASN FASTKD4 FAU FBLN1 FDFT1 FGG FH FHOD1 FKBP5 FLOT1 FLVCR1 FTH1 FUS FUT4 FXR2 GABPB2 GAPDH GART GBF1 GCN1 GEMIN5 GGT1 GLS GLUL GLYAT GLYR1 GMCL1 GNAS GPC1 GPC4 GRAMD1A GSN GTF2I GTF3C3 H1-10 H2AC11 H2AC12 H2AC14 H2AC18 H2AC20 H2AC25 H2AC4 H2AC6 H2AC7 H2AJ H2BC12 H2BC12L H2BC13 H2BC14 H2BC15 H2BC18 H2BC21 H2BC5 H2BC9 H3C14 H4C1 H4C14 HACD3 HADHB HAX1 HDHD5 HEATR5A HEATR6 HECTD1 HERC1 HERC5 HKDC1 HLTF HNRNPA0 HNRNPA1 HNRNPA2B1 HNRNPA3 HNRNPAB HNRNPC HNRNPD HNRNPH1 HNRNPK HNRNPL HNRNPM HNRNPR HNRNPU HNRNPUL1 HNRNPUL2 HOOK1 HSD17B11 HSD17B12 HSP90AA1 HSP90AB1 HSPA1A HSPA1B HSPA8 HSPB1 HSPBP1 HSPD1 HSPH1 HTATSF1 HUWE1 HYOU1 IARS1 IDH3B IGF2BP1 IGF2BP3 IKZF3 ILF2 ILF3 IMMT IMPDH2 INF2 IPO11 IPO5 IPO7 IPO9 IRAK1 IRS4 ISG15 ITGB1 ITM2B IVNS1ABP JUP KARS1 KCNRG KDELR1 KDELR2 KHDRBS1 KHDRBS3 KIAA0586 KIF6 KIFBP KPNA1 KPNA2 KPNA3 KPNA4 KPNA5 KPNA6 LAMA5 LAMB1 LARS1 LBR LCLAT1 LMNA LNX2 LONP1 LPGAT1 LRPPRC LRRFIP1 LY6D MAGEA11 MAGEA3 MAGED1 MAP2K2 MAP2K3 MAP2K4 MAP7 MATR3 MBOAT7 MCCC1 MCCC2 MCM2 MCM3 MCM4 MCM5 MCM7 MCM8 MEOX2 MEPCE METTL13 MIPOL1 MLH1 MMS19 MNAT1 MON2 MORC3 MPI MRI1 MRPS17 MRPS22 MRPS31 MRPS5 MRPS6 MRPS7 MSH2 MSH6 MT2A MTDH MTOR MTX1 MVP MX1 MYBBP1A MYC MYO1C NCAPD2 NCAPG NCAPH2 NCLN NCOA7 NDUFA10 NDUFA13 NDUFA9 NDUFS1 NDUFS2 NDUFS3 NFE2L1 NIBAN2 NLRP2 NMI NNMT NNT NOC2L NOMO2 NPC2 NPM1 NQO1 NQO2 NR3C1 NSF NSMCE4A NUCLEOLIN NUP214 NUP54 NUP93 NXF1 NXT1 OLA1 OPA1 OSBPL5 OXSR1 PA2G4 PABPC1 PABPC4 PABPN1 PAF1 PARP1 PARP14 PC PCBD1 PCBP1 PCCA PCCB PCK2 PCNA PDCD6 PDCD6IP PDE3A PDLIM2 PDLIM5 PDS5A PDXDC1 PELO PFDN2 PFN1 PGD PGK1 PHGDH PIGQ PIK3R1 PIK3R2 PIK3R3 PJA2 PKM PLA2G4A PLAA PLAC8 PLG PNMA1 PNPLA6 POLR2A POLR2B POLR2C POLR2M POLR3F POMP PON2 PPIA PPIE PPM1G PPP2R5C PPP6C PPP6R1 PRDX1 PRKDC PRKRA PRMT5 PRORP PRPF6 PRPF8 PSMA7 PSMB1 PSMC1 PSMC3 PSMC6 PSMD1 PSMD3 PSMD8 PTBP1 PTGES3 PTPN12 PURB PYCR3 PYGB QTRT1 RAB13 RAB1B RAB32 RAB3B RABGEF1 RACK1 RAE1 RALY RAN RANBP6 RARS1 RARS2 RBM14 RBMX RBPMS RDH11 RFC3 RHOT2 RHPN2 RIC8A RICTOR RIGI RNF213 RNF5 RPL10A RPL10L RPL11 RPL12 RPL23 RPL24 RPL28 RPL30 RPL31 RPL34 RPL35 RPL36 RPL36A RPL36AL RPL37A RPL5 RPL6 RPL8 RPL9 RPLP0 RPLP1 RPN1 RPS10 RPS19 RPS26 RPS3A RPS5 RPS6KA2 RPS6KA3 RPS7 RPS9 RRBP1 RRP12 RTRAF RUVBL2 S100A11 SACK1H SCAMP3 SCRIB SDC1 SDCBP2 SEC61A1 SECISBP2 SEPTIN9 SET SETBP1 SFPQ SFXN3 SIAH1 SKIC2 SKIC8 SLC12A2 SLC16A1 SLC16A9 SLC25A1 SLC25A11 SLC25A12 SLC25A13 SLC25A24 SLC25A6 SLC2A1 SLC75A1 SLC7A5 SLIRP SLPI SMARCB1 SMC4 SMURF2 SNAPC4 SP100 SPCS2 SPNS1 SPTLC1 SQOR SRP14 SRP54 SRP68 SRPRB SRSF1 SRSF3 SSBP2 STAT1 STAU1 STIP1 STOM STT3A STX5 SUMO1 SUPT5H SURF4 SYMPK SYNCRIP TACC1 TAF6 TAGLN TARBP2 TARDBP TARS1 TBC1D5 TBCD TBL2 TCF12 TCP1 TECR TELO2 TFB2M TFCP2 TIMM50 TM9SF3 TMEM126A TMEM86B TMTC3 TNFAIP2 TNPO1 TNPO3 TNS3 TOP2A TOP2B TOR4A TPI1 TPM1 TPM3 TPM4 TRAF1 TRAF2 TRAM1 TRIM25 TRIM28 TRIM29 TRIP12 TRIP13 TRIP6 TSNAXIP1 TST TTC12 TTC27 TTF2 TUBA1A TUBA4A TUBB TUBB2A TUBB4B TUBG2 TXNIP U2AF2 UBA2 UBAC2 UBB UBC UBE2I UBR5 UCHL1 UFL1 UMPS UQCRC1 UQCRC2 UQCRFS1 UROS USHBP1 USO1 USP10 USP9X USP9Y UXS1 UXT VCAN VCP VDAC1 VDAC2 VDAC3 VIM VPS28 WDR1 XPO1 XPO5 XPO7 XPOT XRCC5 YBX1 YIPF5 YIPF6 YME1L1 YWHAE YWHAZ ZBTB1 ZBTB25 ZC3H18 ZC3HAV1 ZCCHC17 ZMAT3 ZMAT4 ZNF251 ZNF346 ZNF71 ZNF74 ZW10 ZXDC

Column: sph006182706sd2.xls-host-RSV-Gene_Symbol_Host
Genes (145): ACSL1 ACSL3 ACSL4 AGPS AIFM1 ALDH3A2 APMAP ARFGEF1 ARFGEF2 ARL8B ATP5PO ATR AUP1 BCAP31 CCNC CDK19 CERS1 CIP2A CLCC1 CLPB CLPX COMT COPA COPB1 COPB2 CSTF1 CYP51A1 DDB1 DDOST DDX20 DHCR7 DHRS7 DHRS7B DNAJB12 DPM1 DYNC1H1 DYNC1I2 DYNC1LI1 DYNC1LI2 EMD ESYT1 ESYT2 FAF2 GCN1 GDPD1 GNPAT GPAT4 H2BC5 HADHA HAX1 HEATR1 HM13 HSPA8 HUWE1 IPO7 IPO8 IRF3 KLHDC2 LETM1 LMAN2 LMBR1 MAVS MDN1 MED12 MED13 MED13L MED14 MED15 MED16 MED17 MED20 MED23 MED24 MED25 MED26 MED27 MED29 MED4 MED8 MED9 MOGS MON2 MTDH MTX1 NCLN NLRX1 NOMO1 NOP58 NSDHL NUP93 OSBPL8 PGAM5 PHGDH PIKFYVE POLR2A POLR2B PPT1 PRKDC PTGES2 PTOV1 PYCR2 RAB14 RAB2A RAB4A RAB5B RAB5C RAB6A RAB7A RAB8A RAI14 RDH11 RDH13 RFC3 RHOA RIGI RPL14 RPN1 RTN4 SACM1L SCFD1 SCO2 SMC1A SMC3 SPAG5 SRP68 SRP72 SRPRB STT3A STT3B TBCD TFRC TIMM50 TMED9 TMEM161A TNPO1 TRAP1 TRIM28 TTI1 TUFM UBE3C VAC14 VAT1 XPO1 XPO5 YME1L1

Column: sph006182706sd3.xls-RSV-Unnamed_1
Genes (1229): AAAS AARS1 ABCC1 ABCD3 ACAT1 ACLY ACSL1 ACSL3 ACSL4 ACTA1 ACTA2 ACTBL2 ACTC1 ACTG1 ACTG2 ACTN1 ACTN4 ACTR2 ACTR3 ADAR AFAP1 AFG3L2 AGPS AGR2 AHCY AHNAK AHNAK2 AHSA1 AHSG AIFM1 AKAP8 AKAP8L AKR1B1 AKR1B10 AKR1B15 AKR1C1 AKR1C2 AKR1C3 AKR1C4 ALCAM ALDH1A1 ALDH3A1 ALDH3A2 ALDOA ALDOC ALYREF AMH ANAPC1 ANAPC7 ANP32A ANP32B ANPEP ANXA1 ANXA2 ANXA3 ANXA4 ANXA5 AP1B1 AP2A1 AP2A2 AP2B1 AP2M1 AP2S1 APEX1 API5 APMAP APRT ARF1 ARF3 ARF4 ARF5 ARFGEF1 ARFGEF2 ARHGDIA ARL8B ARPC2 ARPC3 ARPC4 ASMTL ASPH ATAD3A ATAD3B ATIC ATP1A1 ATP1A4 ATP1B3 ATP2A2 ATP2B4 ATP5F1A ATP5F1B ATP5F1C ATP5MG ATP5MK ATP5PB ATP5PO ATP6V0D1 ATR AUP1 B2M BASP1 BCAP31 BCLAF1 BLVRB BRD4 BTF3 BTN3A2 BTN3A3 BUB3 BUD31 BZW2 C1QBP CAD CALD1 CALM1 CALM2 CALM3 CALR CAND1 CANX CAP1 CAPN1 CAPN2 CAPNS1 CAPRIN1 CAV1 CAVIN1 CBR1 CBX3 CCAR1 CCAR2 CCNC CCNI CCT2 CCT3 CCT4 CCT5 CCT6A CCT7 CCT8 CD44 CD59 CDC16 CDC27 CDC42 CDK1 CDK19 CDK2 CDK3 CEBPZ CELF1 CELF2 CERS1 CFL1 CFL2 CHCHD3 CHD4 CHORDC1 CKAP4 CKAP5 CLCC1 CLIC1 CLN5 CLPB CLPTM1 CLPX CLTA CLTC CNRIP1 CNTN1 COA3 COLGALT1 COMT COPA COPB1 COPB2 CORO1B CORO1C COTL1 COX4I1 COX5A COX5B COX6B1 COX6C CPSF6 CRIP1 CRMP1 CS CSE1L CSNK2A1 CSNK2A2 CSNK2B CSRP1 CSRP2 CSTB CSTF1 CSTF2 CSTF2T CSTF3 CTPS1 CTTN CWC15 CYB5B CYB5R3 CYC1 CYCS CYP51A1 DAD1 DBI DDB1 DDIT3 DDOST DDR2 DDX17 DDX20 DDX21 DDX23 DDX24 DDX39A DDX39B DDX3X DDX3Y DDX42 DDX5 DDX51 DDX56 DEK DENND4A DHCR7 DHRS7 DHRS7B DHX9 DLD DLST DNAJA1 DNAJA2 DNAJB12 DNAJC11 DNAJC5 DNM1 DNMT1 DPM1 DPYSL2 DSG2 DSTN DTX3L DTYMK DYNC1H1 DYNC1I2 DYNC1LI1 DYNC1LI2 DYNLL1 DYNLL2 ECH1 EDF1 EEA1 EEF1A1 EEF1A2 EEF1B2 EEF1D EEF1G EEF2 EFHD2 EFTUD2 EHD1 EHD3 EIF1 EIF1B EIF2S1 EIF2S2 EIF2S3 EIF3A EIF3B EIF3C EIF3CL EIF3I EIF3M EIF4A1 EIF4A2 EIF4A3 EIF4B EIF4H EIF5A EIF5A2 EIF5AL1 EIF6 ELAVL1 EMD ENO1 ENO2 ENY2 EPHX1 ERH ERLIN1 ERLIN2 ERO1A ESYT1 ESYT2 ETFA ETFB EXOSC4 EXOSC6 EZR FABP5 FAF2 FAM162A FAM3A FANCD2 FAR1 FASN FAU FDFT1 FEN1 FKBP1A FKBP3 FKBP4 FLNA FLNB FLOT1 FLOT2 FSCN1 FTH1 FTL FUBP1 FUBP3 G3BP1 G6PD GANAB GAPDH GART GCLC GCN1 GDF15 GDI2 GDPD1 GFPT1 GHITM GLG1 GLRX3 GLUD1 GLUD2 GMPS GNAI1 GNAI2 GNAI3 GNAS GNB1 GNB2 GNG12 GNPAT GNPDA1 GOLGA2 GORASP2 GOT2 GPAT4 GPC1 GPD2 GPI GPRC5A GRID1 GRID2 GSPT1 GSPT2 GSR GSTP1 GTF2I H1-2 H1-3 H1-4 H2AC1 H2AC11 H2AC12 H2AC13 H2AC14 H2AC15 H2AC16 H2AC17 H2AC18 H2AC19 H2AC20 H2AC21 H2AC25 H2AC4 H2AC6 H2AC7 H2AC8 H2AJ H2AX H2AZ1 H2AZ2 H2BC11 H2BC12 H2BC13 H2BC14 H2BC15 H2BC17 H2BC18 H2BC21 H2BC26 H2BC3 H2BC5 H2BC9 H4C1 H4C11 H4C12 H4C13 H4C14 H4C15 H4C16 H4C2 H4C3 H4C4 H4C5 H4C6 H4C8 H4C9 HACD3 HADHA HADHB HAX1 HCFC1 HDAC1 HDAC2 HDGF HEATR1 HECTD1 HELLS HINT1 HIP1 HLA-C HM13 HMGA1 HMGB1 HMOX1 HNRNPA1 HNRNPA1L2 HNRNPA2B1 HNRNPA3 HNRNPAB HNRNPC HNRNPD HNRNPDL HNRNPF HNRNPH1 HNRNPH2 HNRNPH3 HNRNPK HNRNPL HNRNPM HNRNPR HNRNPU HRNR HSD17B12 HSP90AA1 HSP90AB1 HSP90B1 HSPA1A HSPA1B HSPA4 HSPA5 HSPA8 HSPA9 HSPB1 HSPD1 HSPE1 HSPH1 HTATSF1 HUWE1 IARS1 IDH1 IDH3A IFI35 IFIT1 IFIT3 IGFLR1 ILF2 ILF3 IMMT IMPDH2 INTS3 IPO5 IPO7 IPO8 IQGAP1 ISG15 ITGA2 ITGA3 ITGB1 ITPR3 KARS1 KDELR1 KDELR2 KHDRBS1 KHDRBS2 KHSRP KLHDC2 KPNA2 KPNA3 KPNA4 KPNB1 KRT18 KTN1 KYNU LACTB LAMP1 LAMP2 LAS1L LASP1 LDHA LDHB LDHD LEMD2 LEMD3 LETM1 LGALS1 LGALS3BP LMAN2 LMBR1 LMNA LMNB1 LMNB2 LPCAT1 LRPPRC LRRC59 MACROH2A1 MAD1L1 MAGOH MAGOHB MAP1B MAPRE1 MAT2A MATR3 MCM5 MCM7 MCTS1 MCU MDH1 MDH2 MDN1 MED12 MED13 MED13L MED14 MED15 MED16 MED17 MED20 MED23 MED24 MED25 MED26 MED27 MED29 MED4 MED8 MED9 MGST1 MGST3 MIF MOGS MON2 MRE11 MRPL12 MRPL13 MRPL23 MRPL49 MRPS12 MSH6 MSN MTA1 MTA2 MTA3 MTCH1 MTCH2 MTDH MTREX MTX1 MX1 MYADM MYBBP1A MYG1 MYH9 MYL12A MYL12B MYL6 MYL9 MYOF NACA NAMPT NAP1L1 NAP1L4 NCLN NCOA3 NCSTN NDUFA10 NDUFA11 NDUFA12 NDUFA13 NDUFA2 NDUFA5 NDUFA6 NDUFA7 NDUFA8 NDUFA9 NDUFB10 NDUFB3 NDUFB4 NDUFB6 NDUFB7 NDUFB8 NDUFS1 NDUFS2 NDUFS3 NDUFS4 NDUFS5 NDUFS6 NDUFS7 NDUFS8 NDUFV1 NDUFV2 NEFM NIP7 NIPSNAP1 NLRX1 NME1 NME1-NME2 NME2 NOC2L NOC3L NOL9 NOLC1 NOMO1 NONO NOP2 NOP58 NPEPPS NPM1 NPM3 NQO1 NR5A1 NSDHL NSFL1C NSUN2 NSUN5 NUCKS1 NUCLEOLIN NUDC NUDT21 NUP107 NUP133 NUP153 NUP155 NUP160 NUP188 NUP205 NUP210 NUP214 NUP35 NUP37 NUP43 NUP54 NUP58 NUP62 NUP85 NUP88 NUP93 NUP98 OAS3 OCIAD1 OCIAD2 OLA1 ORM1 OSBPL8 OTUB1 P4HB PA2G4 PABPC1 PABPC3 PABPC4 PABPN1 PACSIN2 PAICS PARK7 PARP1 PARP14 PCBP1 PCBP2 PCBP3 PCNA PDCD5 PDCD6IP PDF PDIA3 PDIA4 PDIA6 PDLIM1 PDS5A PDS5B PDXK PEA15 PEBP1 PEDS1-UBE2V1 PELP1 PEPD PES1 PFDN1 PFKL PFKM PFKP PFN1 PGAM1 PGAM2 PGAM4 PGAM5 PGD PGK1 PGRMC1 PGRMC2 PHB1 PHB2 PHGDH PICALM PIKFYVE PKM PLEC PLGRKT PLIN3 PLOD2 PLS3 PMM2 PNP PNPT1 PODXL POLDIP3 POLR2A POLR2B PON2 POR PORCN PPA1 PPIA PPIB PPIC PPIH PPME1 PPP1CA PPP1CB PPP1CC PPP2CA PPP2CB PPP2R1A PPP6C PPT1 PPY PRDX1 PRDX3 PRDX4 PRDX5 PRDX6 PRF1 PRKAR2A PRKCSH PRKDC PRMT1 PRNP PRPF19 PRPF31 PRPF4 PRPF40A PRPF6 PRPF8 PRSS8 PSAT1 PSMA1 PSMA2 PSMA3 PSMA5 PSMA6 PSMA7 PSMB1 PSMB2 PSMB3 PSMB4 PSMB5 PSMB6 PSMC4 PSMC5 PSMC6 PSMD11 PSMD12 PSMD2 PSMD3 PSMD7 PSME1 PSME2 PSME3 PSPC1 PTBP1 PTGES2 PTGES3 PTGR1 PTOV1 PTPN1 PUF60 PYCR2 PYGB RAB10 RAB11A RAB11B RAB14 RAB1A RAB1B RAB2A RAB35 RAB43 RAB4A RAB5A RAB5B RAB5C RAB6A RAB7A RAB8A RAC1 RAC2 RAC3 RACK1 RAD23B RAD50 RAE1 RAI14 RAN RANBP1 RANBP2 RANGAP1 RAP1A RAP1B RAVER1 RBBP4 RBBP7 RBBP8 RBM25 RBM3 RBM4 RBM4B RBM8A RBMX RCAN1 RCN1 RDH11 RDH13 RDX REEP5 REXO2 RFC3 RHOA RHOB RHOC RHOT2 RNF213 RNPEP RPL10 RPL10A RPL10L RPL11 RPL12 RPL13 RPL13A RPL14 RPL15 RPL17 RPL18 RPL18A RPL19 RPL21 RPL22 RPL22L1 RPL23 RPL23A RPL24 RPL26 RPL26L1 RPL27 RPL27A RPL28 RPL3 RPL30 RPL31 RPL32 RPL34 RPL35 RPL35A RPL36 RPL36A RPL36AL RPL37A RPL38 RPL4 RPL5 RPL6 RPL7 RPL7A RPL8 RPL9 RPLP0 RPLP1 RPLP2 RPN1 RPP30 RPS10 RPS11 RPS12 RPS13 RPS14 RPS15 RPS15A RPS16 RPS17 RPS18 RPS19 RPS2 RPS20 RPS21 RPS23 RPS24 RPS25 RPS26 RPS27 RPS27A RPS27L RPS28 RPS29 RPS3 RPS3A RPS4X RPS4Y1 RPS4Y2 RPS5 RPS6 RPS7 RPS8 RPS9 RPSA RRBP1 RRP12 RSL24D1 RTN4 RUVBL1 RUVBL2 S100A10 S100A11 S100A4 S100A6 S100A8 S100A9 SACM1L SAP18 SARNP SART1 SCAMP3 SCARB2 SCCPDH SCFD1 SCO2 SDC1 SDF2L1 SEC13 SEC22B SEC61A1 SENP3 SEPTIN7 SEPTIN9 SERBP1 SERPINH1 SET SF1 SF3A1 SF3A2 SF3A3 SF3B1 SF3B2 SF3B3 SF3B4 SF3B5 SF3B6 SFN SFPQ SFXN1 SHMT2 SIN3A SKP1 SLA2 SLC18A1 SLC19A1 SLC1A5 SLC25A1 SLC25A11 SLC25A13 SLC25A24 SLC25A3 SLC25A4 SLC25A5 SLC25A6 SLC2A1 SLC3A2 SLC6A6 SLC7A5 SLC7A9 SLIRP SLX9 SMARCC1 SMARCC2 SMC1A SMC3 SMPD4 SND1 SNRNP200 SNRNP40 SNRNP70 SNRPA SNRPA1 SNRPB SNRPB2 SNRPC SNRPD1 SNRPD2 SNRPD3 SNRPE SNRPF SNRPN SNU13 SOAT1 SOD1 SOD2 SPAG5 SPCS2 SPR SPTAN1 SPTBN1 SPTBN2 SPTBN4 SPTBN5 SPTLC1 SPTLC2 SQOR SRP68 SRP72 SRPRB SRRM2 SRRT SRSF1 SRSF10 SRSF2 SRSF3 SRSF6 SRSF7 SRSF8 SRSF9 SSB SSBP1 SSR4 SSRP1 ST13 STAT1 STIP1 STMN1 STOM STOML2 STT3A STT3B SUB1 SUCLA2 SUMO1 SUMO2 SUMO3 SUPT16H SURF4 SYMPK SYNCRIP SYNE1 TACR1 TAF12 TAF15 TAGLN2 TALDO1 TARDBP TARS1 TBC1D15 TBCB TBCD TCEA1 TCEA2 TCERG1 TCOF1 TCP1 TEAD1 TEX10 TFAM TFRC TGFBRAP1 TGM2 THRAP3 TIA1 TIAL1 TIMM13 TIMM23 TIMM23B TIMM50 TKT TLN1 TM9SF4 TMCO1 TMED10 TMED2 TMED9 TMEM11 TMEM161A TMEM33 TMPO TMX1 TNPO1 TOMM20 TOMM22 TOMM40 TOMM70 TOP1 TOP2A TOR1AIP1 TP53BP1 TPI1 TPM3 TPM4 TPR TPT1 TRA2A TRA2B TRAF3 TRAFD1 TRAP1 TRIM25 TRIM28 TRIP13 TRMT112 TSPO TTI1 TUBA1A TUBA1B TUBA1C TUBA3C TUBA3D TUBA3E TUBA4A TUBB TUBB2A TUBB2B TUBB3 TUBB4A TUBB4B TUFM TXN TXNDC5 TXNRD1 U2AF1 U2AF1L4 U2AF2 U2SURP UBA1 UBA2 UBA52 UBB UBC UBE2I UBE2K UBE2L3 UBE2N UBE2NL UBE2V1 UBE2V2 UBE3C UBL4A UCHL1 UFD1 UGDH UNC45A UQCR10 UQCRB UQCRC1 UQCRC2 UQCRFS1 UQCRH UQCRQ URB2 USP39 UTP20 VAC14 VAPA VAT1 VCL VCP VDAC1 VDAC2 VDAC3 VIM VPS35 VPS72 WARS1 WDR1 WDR18 WDR43 WDR5 WDR82 WRNIP1 XPO1 XPO5 XRCC5 XRCC6 XRN2 YBX1 YBX2 YBX3 YJEFN3 YME1L1 YWHAB YWHAE YWHAG YWHAH YWHAQ YWHAZ ZC3H18 ZC3HC1 ZNF207

Column: sph006182706sd5.xls-A549-Gene_Symbol
Genes (51): ANXA1 ARCN1 ATP1A3 ATP5F1C ATP6V1G1 BHLHE40 CCT6A COPB1 COPB2 COPE COPG1 DHCR7 DOCK5 EFTUD2 EIF4G2 EPRS1 FAU FHOD1 FUS HSPD1 IRAK1 ISG15 IVNS1ABP LAMA5 LMNA NUP214 NXF1 OXSR1 PCCB PGD PRPF8 PSMC1 PSMD1 RBM14 RNF213 RPL28 RPL35 RPS10 RPS3A RPS5 RPS9 RRBP1 SFPQ SPCS2 SRP54 TNPO3 TRIM25 TUBB UMPS UQCRC2 XPO1

Column: sph006182706sd5.xls-HTBE-Gene_Symbol
Genes (34): ARCN1 ATP1A3 ATP5F1C ATP6V1G1 BHLHE40 COPB1 COPB2 DHCR7 DOCK5 EFTUD2 EPRS1 FAU FUS HSPD1 ISG15 IVNS1ABP NUP214 NXF1 OXSR1 PGD PRPF8 RBM14 RNF213 RPS5 RPS9 RRBP1 SFPQ SPCS2 SRP54 TRIM25 TUBB UMPS UQCRC2 XPO1

Column: sph006182706sd6.xls-Sheet1-Gene_Symbol
Genes (54): ANXA1 ARCN1 ATP1A3 ATP5F1C ATP6V1G1 BHLHE40 CCT6A COPB1 COPB2 COPE COPG1 DHCR7 DOCK5 EFTUD2 EIF4G2 EPRS1 FAU FHOD1 FUS HSPD1 IRAK1 ISG15 IVNS1ABP LAMA5 LMNA MAP2K2 NUP214 NXF1 OXSR1 PCCB PGD POP5 PRPF8 PSMC1 PSMD1 RBM14 RNF213 RPL28 RPL35 RPS10 RPS3A RPS5 RPS9 RRBP1 RTRAF SFPQ SPCS2 SRP54 TNPO3 TRIM25 TUBB UMPS UQCRC2 XPO1
